Paper: PMC6521980
Source: Rummagene, which extracts columns of genes from supplementary tables. Genes are given as human symbols even where the study used another organism, and not in the table's order.

Column: NIHMS1517345-supplement-7.xlsx-Sheet1-Supplementary_Data_7_Relationship_between_T-cell_markers_and_DPT; NIHMS1517345-supplement-6.xlsx-Sheet1-Supplementary_Data_6_T-cell_marker_annotation
Caption: towards the pRPS6Low path ending at the TSCM-like state (Figs. 4b,c; Supplementary Figs. 15,19; **Supplementary Data 8**)
Genes (19): B3GAT1, BTLA, CCR7, CD27, CD28, CD38, CD69, CD7, CXCR3, FAS, HAVCR2, ICOS, IL7R, LAG3, PDCD1, PTPRC, SLAMF1, TNFRSF4, TNFRSF9

Column: NIHMS1517345-supplement-7.xlsx-Sheet1-Unnamed_1; NIHMS1517345-supplement-6.xlsx-Sheet1-Unnamed_1
Caption: towards the pRPS6Low path ending at the TSCM-like state (Figs. 4b,c; Supplementary Figs. 15,19; **Supplementary Data 8**)
Genes (12): B3GAT1, BTLA, CCR7, CD38, CXCR3, FAS, HAVCR2, ICOS, LAG3, PTPRC, SLAMF1, TNFRSF4
